Paper: PMC9871247
Gene lists read by software from the paper's tables and supplementary files (Rummagene). Names were converted to human gene symbols, whatever the organism studied; row order is not kept.

Column: fphar-13-1081952.nxml--Gene
Caption: the minimum criteria (Figures 4A,B). CRGs-score was calculated by CRGs and the corresponding coefficients (**Table 1**)  Cuproptosis-related signature genes and coefficientsCDKN2ADLATGLSLIPT1MTF1
Genes (5): LIPT1 MTF1 CDKN2A GLS DLAT

Column: DataSheet2.XLSX-Sheet1-Supplementary_Table_2_cuproptosis-related_genes_list
Caption: Click here for additional data file
Genes (10): DLAT LIPT1 DLD PDHB CDKN2A MTF1 PDHA1 GLS FDX1 LIAS
